Paper: PMC6434177
Source: Rummagene, which extracts columns of genes from supplementary tables. Genes are given as human symbols even where the study used another organism, and not in the table's order.

Column: Table_3.DOCX-0-gene
Caption: List of candidate genes with their chromosomal positions under human genome build GRCh37/hg19  Click here for additional data file
Genes (78): ACE, ACP5, ACVR1, ACVR1C, ACVR2A, ADIPOR2, AGT, ALDOA, ANKFY1, AVP, BMF, CD72, CDH1, CEP152, COL4A1, COL4A2, CRPPA, CTLA4, CYGB, CYP17A1, DBP, DDAH1, DLX5, DPP7, EDN1, ENG, ERAP1, ERAP2, F2, FLT1, FST, GCA, GPI, GTF3C4, HS3ST2, IFNG, IL10, IL6, INHA, INHBA, INHBB, INS, KDR, LCT, LMAN1, LNPEP, LPL, LRP1B, LY9, MMP2, MMP9, NOS2, NOS3, OXT, P2RY11, PDK4, PER3, PTGS2, QRFP, QRFPR, RENBP, SERPINE1, SHH, SLC27A2, SLC2A4, SLC2A6, SMAD7, STOX1, STOX2, TEF, TGFB1, TGFB3, TNF, TNFRSF14, VEGFA, XIAP, XPO5, ZDHHC9
